Source: Rummagene, which extracts columns of genes from supplementary tables. Genes are given as human symbols even where the study used another organism, and not in the table's order.

Genes (6): ATG5, ELANE, GAPDH, MAP1LC3B, MMP9, MPO
Column: 3113542.f2.docx-0-Antibody

Genes (13): COL12A1, COL13A1, COL22A1, COL24A1, COL6A6, COL8A1, MMP1, MMP10, MMP2, MMP23B, MMP27, MMP3, MMP7
Column: 3113542.f4.docx-0-Gene

Paper: PMC12626693
